Paper: PMC11411778
Gene lists read by software from the paper's tables and supplementary files (Rummagene). Names were converted to human gene symbols, whatever the organism studied; row order is not kept.

Column: 12859_2024_5926_MOESM11_ESM.pdf-0-MYCBP2
Genes (152): ZKSCAN1, RBFOX2, SLC8A1, PLCB1, S100A6, ZBBX, THSD7B, RBFOX1, NRG3, TEX11, PIGR, SLPI, SERINC5, NAV3, RGS7, PCDH9, STK39, SRPK2, USP54, MYO1E, NEK11, PLD5, SPAG17, RIMS2, SAMD12, SPEF2, SIPA1L1, SH3RF1, SMYD3, SUMF1, S100A11, PRDX5, ZNF385D, SPOCK3, PDE3A, PRICKLE2, TMEM232, NLGN1, SYNE1, SORCS1, TBC1D5, STXBP4, USH2A, TMBIM6, SPATA6L, MUC4, RASA2, MYO16, SEMA3A, UQCR10, RBM47, SLK, TTLL5, WDPCP, TNRC6B, ROBO1, OPCML, NT5C2, UQCRC2, NKAIN3, S100P, PTH2R, SELENBP1, SLC6A14, WWOX, SF3B1, SYTL2, SYNE2, SCAPER, PLAC8, TSHZ2, TMPRSS4, PUM1, NKAIN2, UPK1B, UBB, NEGR1, STIM2, RASGEF1B, TPK1, VRK2, NELL1, PCDH15, UBR2, PDS5B, STXBP5L, RALYL, ZNF804B, ALOX15, MUC16, PTPRK, SNTG1, PLEKHA7, SGK1, NWD1, RP1, OSBPL9, SON, WDR12, TMSB4X, RELN, SEM1, STEAP1B, PAN3, SRGAP1, SPTBN1, PPM1L, TMSB10, PDE4B, NRXN3, TTC29, SEMA6D, UNC5C, RABGAP1L, THSD4, ZFPM2, RYR2, NDST4, TENM3, SIK3, PDE4D, EEF1A1, NEBL, PTPRT, ANXA1, TNRC6A, NBEA, NEK10, STAG1, PLCH1, PARD3B, OOEP, SPINK5, TRAPPC9, REV3L, TRPM3, TMEM132D, SERF2, NCAM2, PTPRM, NRXN1, UNC13C, WFDC2, PRKG1, NFE2L2, ZNF638, NBAS, SEMA3C, NRG1, RALGAPA2, STRBP, TPST1

Column: 12859_2024_5926_MOESM11_ESM.pdf-0-STXBP4
Genes (150): ROBO1, TMBIM6, STXBP5L, SEMA3C, NWD1, PDE4D, NEGR1, PCDH15, MUC16, UQCR10, RGS7, TEX11, RASGEF1B, PLD5, ANXA1, TENM3, REV3L, SLC6A14, TRAPPC9, SH3RF1, NAV3, OPCML, NRXN3, UBB, SPOCK3, WDR12, PTPRT, PAN3, SERINC5, PRDX5, TBC1D5, SERF2, TTLL5, UPK1B, SUMF1, SEMA3A, SIPA1L1, RELN, WFDC2, MUC4, SCAPER, NELL1, S100A11, TNRC6B, SRGAP1, THSD4, PDE3A, PTPRM, ZKSCAN1, PTPRK, PLAC8, SGCZ, SPAG17, SAMD12, RALYL, THSD7B, NFE2L2, USP54, TRPM3, SIK3, STAG1, RUNX1, SLK, RP1, NRG3, SYNE1, PARD3B, RIMS2, NEK10, SPINK5, PIGR, PRKG1, NAALADL2, USH2A, SPEF2, MYO1E, SLC8A1, NEK11, SRPK2, SNTG1, ALOX15, SMYD3, PDE4B, SYNE2, PPM1L, PDS5B, SGK1, NKAIN2, SF3B1, WDPCP, SEMA6D, SEM1, TMSB4X, RBM47, RBFOX2, PUM1, RYR2, SDK1, WWOX, RAB11FIP1, ZNF804B, S100A6, OOEP, PCDH9, ROBO2, RABGAP1L, TPK1, SPTBN1, TMEM232, TSHZ2, NBAS, SYTL2, EEF1A1, MYO16, NKAIN3, PLCB1, NDST4, TTC29, SPAG16, TMEM132D, ULK4, ZFPM2, PTH2R, NLGN1, RALGAPA2, SORCS1, PLCH1, UNC5C, ZNF385D, SLPI, OSBPL9, NBEA, NRG1, PLEKHA7, TMSB10, ZBBX, SELENBP1, SON, PSD3, NEBL, NCAM2, UNC13C, S100P, STIM2, TMPRSS4, PTPRD, NRXN1, SPATA6L, STEAP1B, RBFOX1
